Source: Rummagene, which extracts columns of genes from supplementary tables. Genes are given as human symbols even where the study used another organism, and not in the table's order.

Genes (10): FMO3, CYP2B6, CYP2D6, UGT2B10, UGT2B15, UGT2B7, CYP2A6, UGT1A9, AOX1, UGT1A4
Column: 2917881.f1.docx-0-Supplementary_Table_1_Associations_of_genetic_variants_in_nicotine_metabolism_pathway_with_smoking_cessation_under_different_genetic_models
Caption: Supplementary Table 1: associations of genetic variants in nicotine metabolism pathway with smoking cessation under different genetic models  Click here for additional data file

Paper: PMC9534651
